Source: Rummagene, which extracts columns of genes from supplementary tables. Genes are given as human symbols even where the study used another organism, and not in the table's order.

Genes (27): ALDH1L2, ARHGAP28, BMP1, CGNL1, CRIP2, DRC10, EDA, FAM222A, FDXACB1, JCHAIN, KIT, KLHL38, LEPR, LRIG3, LYPD6B, MX1, NEFM, OASL, OCIAD2, PCTP, POU2F3, RIMBP2, SLC39A8, TEK, TMEM132B, TMEM150C, TTC38
Column: MEC-34-e17793-s001.docx-2-Gene_Name

Genes (28): AK4, ASS1, ATAD3A, ATP6V1B1, BAIAP2, BLOC1S2, CEP295, CEP57, CPNE8, FAM161A, FAM76B, FCRL6, FN1, GTF2F2, HIBCH, IRAK4, KCNJ1, MTHFD2, PAK5, PTS, RETSAT, RNF150, SH3PXD2B, SLC12A9, SLC39A1, TMEM106B, TRNAU1AP, VWA2
Column: MEC-34-e17793-s001.docx-5-Gene_Name

Genes (37): ACBD6, ALDH1L2, ASB9, ATAD5, ATXN3, CNTF, CRYBB3, EZR, FAM234B, FBXO33, FOS, GPATCH2L, HBP1, HKDC1, INSRR, ITM2B, JCHAIN, KATNB1, KCTD20, LONRF1, MAPK8, MARCHF6, MED27, MID1IP1, NHLRC2, NR1D2, PIGL, PRDX3, PSMA7, RHCE, ROPN1L, RPS17, SERINC1, SLIRP, TIMM13, YPEL1, ZBTB21
Column: MEC-34-e17793-s001.docx-6-Gene_Name

Paper: PMC12143370
